Paper: PMC12829276
Source: Rummagene, which extracts columns of genes from supplementary tables. Genes are given as human symbols even where the study used another organism, and not in the table's order.

Column: 13287_2025_Article_4866.nxml-Table_1-Gene_symbol
Genes (7): CD24 COL1A1 FAP FN1 GAPDH PODXL VIL1

Column: 13287_2025_Article_4866.nxml-Table_2-Antibody
Genes (5): CD24 CDH1 FN1 PODXL PROM1
